Paper: PMC5350073
Source: Rummagene, which extracts columns of genes from supplementary tables. Genes are given as human symbols even where the study used another organism, and not in the table's order.

Column: v1.xml-Table_1-Protein
Genes (20): GAPDH GUSB HPRT1 P2RX1 P2RX2 P2RX3 P2RX4 P2RX5 P2RX6 P2RX7 P2RY1 P2RY12 P2RY13 P2RY14 P2RY2 P2RY4 P2RY6 PANX1 PANX2 PANX3
